Paper: PMC12653289
Source: Rummagene, which extracts columns of genes from supplementary tables. Genes are given as human symbols even where the study used another organism, and not in the table's order.

Column: jpm-15-00542.nxml-Table_1-CITED_Protein
Genes (5): ISL1, CITED2, CITED1, TFAP2A, CITED4
